Source: Rummagene, which extracts columns of genes from supplementary tables. Genes are given as human symbols even where the study used another organism, and not in the table's order.

Genes (19): NSRP1 TXNDC11 APBB2 RGS17 ITGB8 HDC TIGD1 UQCC3 FCER1A MARCHF8 MKRN1 CCDC30 GATA2 RNF11 TENT5C GCSAML AKAP12 MS4A2 ENPP3
Column: v1.xml-Table_II-Gene_Symbol

Paper: PMC4888802
